Gene lists read by software from the paper's tables and supplementary files (Rummagene). Names were converted to human gene symbols, whatever the organism studied; row order is not kept.

Genes (11): ACAT1 ACSL1 COX5A COX6A2 COX7A2 COX7C ETFB GAPDH HMGCL IDH3A MT-CO2
Column: pr3c00755_si_001.pdf-3-UniProt_ID

Genes (22): ACADM ACAT1 ACSL1 ACTA1 COX5A COX6A2 COX7A2 COX7C ETFB GAPDH HMGCL IDH3A LETM1 MT-ATP8 MT-CO2 PDLIM1 PDLIM5 PGK1 SDHA SPAG1 UQCRC1 UQCRQ
Column: pr3c00755_si_005.xlsx-Table_2-UniProt_ID

Paper: PMC11460328
